Paper: PMC13650523
Source: Rummagene, which extracts columns of genes from supplementary tables. Genes are given as human symbols even where the study used another organism, and not in the table's order.

Column: CNS-32-e71172-s001.docx-1-Gene
Genes (9): ARG1, CD86, GALC, GAPDH, IL10, IL4, IL6, NLRP3, TNF
